Source: Rummagene, which extracts columns of genes from supplementary tables. Genes are given as human symbols even where the study used another organism, and not in the table's order.

Genes (371): A2ML1, ABLIM1, ABTB3, ACAT2, ACKR3, ACOT11, ACOT7, ADAM8, ADAP1, ADGRF1, ADGRG1, ADIRF, ADRB2, AFAP1L2, AIF1L, AIM2, ALDH1A3, ALDH3A1, ALOX5AP, AMTN, ANKRD22, ANO1, ANXA3, ANXA8, ANXA8L1, AP1M2, AR, ARHGAP8, ARHGDIB, ARK2C, ARL14, ARTN, ASS1, ATF3, ATP6V0E2, AUNIP, BACE2, BIK, BIRC3, BMP2, BRI3BP, C19orf33, C1orf116, CA2, CALML3, CAMK2N1, CAV2, CBS, CCL5, CCND2, CD24, CD74, CD82, CD9, CDC42EP5, CDC45, CDC50B, CDH1, CDH3, CDS1, CFAP251, CGN, CIDEA, CITED4, CKMT1A, CKMT1B, CLDN1, CLDN7, CLMB, CMTM7, CNTN1, CNTNAP2, COL17A1, COL18A1, CORO1A, CRABP2, CRACDL, CRB3, CREG1, CRIP1, CSF2, CST6, CTSH, CTSV, CXADR, CXCL1, CXCL16, CYB5R2, CYGB, CYP1A1, CYP27B1, CYP2J2, CYSRT1, DBNDD2, DHRS3, DLK2, DLL1, DMKN, DSC2, DSC3, DSG3, DSP, DUSP10, DUSP6, EFEMP1, EFHD2, EFNA1, EFNB2, EHF, EIF4E3, ELF3, EPCAM, EPHA1, EPN3, ERBB3, ERP27, ESRP1, EVPL, F11R, F2RL1, FAM181B, FAM241B, FAM89A, FBP1, FERMT1, FGD3, FGFBP1, FGFR3, FHOD3, FJX1, FOS, FOSB, FOXA1, FOXA2, FOXO1, FOXQ1, FUT3, FXYD3, FYB1, GALNT18, GBP4, GBP6, GJB2, GJB3, GJB4, GJB5, GJB6, GPX2, GRHL2, GRTP1, GSDMC, GTSF1, HAS3, HES1, HES2, HOOK1, HS3ST1, ID1, ID3, IFI27, IFNLR1, IGFBP3, IL1A, IL1R2, IL1RN, IL4R, INAVA, INHBB, IRF6, IRX4, ITGA2, ITGB2, ITGB4, JAG1, JAG2, JUP, KCNK1, KCNN4, KCNS3, KCTD12, KIAA1671, KISS1, KLK10, KLK11, KLK5, KLK6, KLK7, KLK8, KLK9, KRT13, KRT14, KRT15, KRT16, KRT17, KRT19, KRT5, KRT6A, KRT6B, KRT6C, KRT7, KRT8, KRT80, KRT81, KRT86, KRTCAP3, LAD1, LAMA3, LAMA5, LAMB3, LAMC2, LAPTM5, LCN2, LCP1, LIPG, LMTK3, LPAR5, LRATD2, LRFN3, LRG1, LRRN4, LTB, LYLDT1, LYPD3, MAL, MAL2, MALL, MAP7, MARVELD3, MATN2, MB, MCM4, MFAP5, MGST2, MMP28, MMP9, MPZL2, MST1R, MTARC1, MTSS1, MUC20, MYB, MYO5C, NCCRP1, NCOA7, NET1, NMU, OCIAD2, OLR1, OVOL2, OXTR, P2RY2, PADI3, PAK6, PAQR4, PCDH7, PCSK9, PDPN, PDZK1, PERP, PHACTR3, PKP1, PKP2, PKP3, PLAAT4, PLAU, PLCH2, PLEK2, PLS1, PMEPA1, PODXL, PPL, PPP1R14C, PPP2R2B, PRAG1, PRKCH, PROM2, PRRG2, PRSS8, PSTPIP2, PTGES, PTGS2, PTHLH, RAB17, RAB25, RAB38, RASSF7, RBM47, RBP1, RGCC, RHPN2, RMI2, RNASE7, RTKN, S100A14, S100A2, S100A8, S100A9, S100P, SAA1, SACK1A, SACK1D, SCNN1A, SDC1, SEMA4A, SEMA4D, SERINC2, SERPINA1, SERPINB5, SERTAD4, SFN, SGK1, SHROOM2, SLC1A3, SLC2A9, SLC37A2, SLFN11, SLPI, SMPDL3B, SNCG, SORL1, SOX15, SOX4, SOX7, SOX9, SPINT1, SPINT2, SPRR2D, SPRY1, ST14, ST6GALNAC2, STAP2, STMN3, SULF2, SUSD2, SVIL, TACSTD2, TAGLN, TAGLN3, TGFA, TGM2, TH, THBS1, THEM6, TINAGL1, TMEM125, TMEM132A, TMEM51, TNF, TNFAIP3, TNFRSF21, TNFRSF6B, TNFSF10, TNNI2, TOP6BL, TP63, TPD52L1, TRIM29, TRIM47, TRIP13, TSPAN13, TUBA4A, UGT1A6, UPP1, VGLL1, VSNL1, WFDC2, WNT10A, WNT7A, ZBED2, ZFP36, ZFP42
Column: pone.0074923.s003.xlsx-spont_and_ind_venn_table-Unnamed_0
Caption: genes (logFC ≤ −2, p≤0.001) in common (Figure 1 A; gene lists presented in **Table S1**)  Gene lists utilized in the Venn diagram of Figure 1A . (XLSX)  Click here for additional data file

Genes (24): AP1M2, ATF3, CDC42EP5, CRIP1, CYB5R2, CYP1A1, EFEMP1, EIF4E3, FAM89A, FOS, FOSB, GTSF1, INHBB, LRFN3, MATN2, OLR1, OXTR, SACK1D, SEMA4A, SERPINB5, SGK1, TACSTD2, TAGLN, ZFP36
Column: pone.0074923.s003.xlsx-spont_and_ind_venn_table-Unnamed_1
Caption: genes (logFC ≤ −2, p≤0.001) in common (Figure 1 A; gene lists presented in **Table S1**)  Gene lists utilized in the Venn diagram of Figure 1A . (XLSX)  Click here for additional data file

Genes (205): ABLIM1, ABTB3, ACAT2, ACKR3, ACOT7, ADAM8, ADAP1, ADGRG1, ADRB2, AFAP1L2, AIM2, ALDH1A3, ALDH3A1, ALOX5AP, AMTN, ANXA3, ANXA8, ANXA8L1, AR, ARHGDIB, ARK2C, ARL14, ARTN, ASS1, ATP6V0E2, AUNIP, BACE2, BIK, BIRC3, BMP2, BRI3BP, C19orf33, CAV2, CBS, CCND2, CD74, CD82, CD9, CDC45, CDH3, CITED4, CLDN1, CLMB, CMTM7, CNTN1, CNTNAP2, COL18A1, CRACDL, CREG1, CSF2, CTSH, CXADR, CXCL1, CYP27B1, CYP2J2, CYSRT1, DBNDD2, DHRS3, DLL1, DSC2, DSC3, DSG3, DSP, DUSP6, EFHD2, EFNA1, EFNB2, EVPL, F11R, F2RL1, FAM241B, FBP1, FGFBP1, FHOD3, FJX1, FOXA1, FOXA2, FOXO1, FYB1, GALNT18, GBP4, GJB6, GSDMC, HAS3, HES1, HS3ST1, ID3, IFI27, IFNLR1, IL1A, IL4R, INAVA, ITGA2, ITGB4, JAG1, KCNK1, KCNN4, KCNS3, KCTD12, KIAA1671, KRT17, KRT7, KRT8, KRT80, KRT81, KRT86, LAMA5, LAMB3, LAPTM5, LCP1, LIPG, LPAR5, LRATD2, LRG1, LRRN4, LTB, LYPD3, MCM4, MGST2, MMP28, MST1R, MTARC1, MTSS1, MYB, MYO5C, NCOA7, NET1, OCIAD2, PADI3, PAK6, PAQR4, PCDH7, PCSK9, PDPN, PERP, PKP1, PKP2, PKP3, PLAAT4, PLAU, PLEK2, PLS1, PODXL, PPL, PRAG1, PRKCH, PSTPIP2, PTGES, PTGS2, RAB17, RAB38, RASSF7, RBM47, RGCC, RHPN2, RMI2, S100A14, S100A2, SAA1, SACK1A, SDC1, SEMA4D, SERINC2, SERPINA1, SERTAD4, SFN, SHROOM2, SLC2A9, SLC37A2, SLFN11, SMPDL3B, SNCG, SORL1, SOX15, SOX4, SOX7, SOX9, SPINT1, SPINT2, SPRY1, ST6GALNAC2, STAP2, STMN3, SULF2, SVIL, TAGLN3, TH, THBS1, THEM6, TINAGL1, TMEM132A, TMEM51, TNF, TNFAIP3, TNFRSF21, TNFRSF6B, TNFSF10, TOP6BL, TP63, TPD52L1, TRIM47, TRIP13, TSPAN13, TUBA4A, UPP1
Column: pone.0074923.s003.xlsx-spont_and_ind_venn_table-Unnamed_2
Caption: genes (logFC ≤ −2, p≤0.001) in common (Figure 1 A; gene lists presented in **Table S1**)  Gene lists utilized in the Venn diagram of Figure 1A . (XLSX)  Click here for additional data file

Genes (142): A2ML1, ACOT11, ADGRF1, ADIRF, AIF1L, ANKRD22, ANO1, ARHGAP8, C1orf116, CA2, CALML3, CAMK2N1, CCL5, CD24, CDC50B, CDH1, CDS1, CFAP251, CGN, CIDEA, CKMT1A, CKMT1B, CLDN7, COL17A1, CORO1A, CRABP2, CRB3, CST6, CTSV, CXCL16, CYGB, DLK2, DMKN, DUSP10, EHF, ELF3, EPCAM, EPHA1, EPN3, ERBB3, ERP27, ESRP1, FAM181B, FERMT1, FGD3, FGFR3, FOXQ1, FUT3, FXYD3, GBP6, GJB2, GJB3, GJB4, GJB5, GPX2, GRHL2, GRTP1, HES2, HOOK1, ID1, IGFBP3, IL1R2, IL1RN, IRF6, IRX4, ITGB2, JAG2, JUP, KISS1, KLK10, KLK11, KLK5, KLK6, KLK7, KLK8, KLK9, KRT13, KRT14, KRT15, KRT16, KRT19, KRT5, KRT6A, KRT6B, KRT6C, KRTCAP3, LAD1, LAMA3, LAMC2, LCN2, LMTK3, LYLDT1, MAL, MAL2, MALL, MAP7, MARVELD3, MB, MFAP5, MMP9, MPZL2, MUC20, NCCRP1, NMU, OVOL2, P2RY2, PDZK1, PHACTR3, PLCH2, PMEPA1, PPP1R14C, PPP2R2B, PROM2, PRRG2, PRSS8, PTHLH, RAB25, RBP1, RNASE7, RTKN, S100A8, S100A9, S100P, SCNN1A, SLC1A3, SLPI, SPRR2D, ST14, SUSD2, TGFA, TGM2, TMEM125, TNNI2, TRIM29, UGT1A6, VGLL1, VSNL1, WFDC2, WNT10A, WNT7A, ZBED2, ZFP42
Column: pone.0074923.s003.xlsx-spont_and_ind_venn_table-Unnamed_3
Caption: genes (logFC ≤ −2, p≤0.001) in common (Figure 1 A; gene lists presented in **Table S1**)  Gene lists utilized in the Venn diagram of Figure 1A . (XLSX)  Click here for additional data file

Genes (220): AADAC, ABCC3, ABI3BP, ADAMTS1, ADCY9, AFP, AKR1B1, ALPK2, AMPH, ANKRD30B, ANPEP, AOX1, APCDD1L, APOE, ARB2A, ARHGEF6, ARID5B, ARMCX3, ATP2B4, ATP8B2, BAMBI, BDNF, BGN, C14orf132, C1QTNF1, C1R, C1S, CA12, CADM1, CCDC80, CCN5, CDH2, CGNL1, CITED2, CLDN11, CLMP, CNN1, COL12A1, COL1A1, COL1A2, COL5A2, COL8A1, CPA3, CPA4, CPQ, CPVL, CRIM1, CSF2, CSPG4, CSRP1, CTSF, CXCL8, CYBRD1, DAB2, DDIT3, DIO2, DIPK1A, DOCK11, DPYSL3, DTNA, EFEMP2, EML1, ENG, ENO2, ENPP2, F2R, F2RL2, FAM24B, FBN2, FBXO32, FERMT2, FGF2, FILIP1L, FLNC, FOLR3, FOXF1, FSTL1, G0S2, GSTM1, GSTM2, GYG2, HECW2, HEG1, HEYL, HLA-DMA, HLX, HPCAL1, HSPB3, IGFBP5, IGFN1, IL12A, IL1RAPL1, IL6, IL7R, INHBE, ITGA11, JAZF1, KAT2B, KCNIP3, KHDRBS3, KLF9, KLRC2, LACTB, LAMA4, LEF1, LHFPL2, LIMS2, LOX, LOXL1, LSAMP, LUM, MAP1B, MAP1LC3A, MAP1LC3B, MAP3K7CL, MFGE8, MME, MMP1, MOXD1, MSRB3, MXD4, MXRA5, MYLK, MYPN, NECTIN3, NEXN, NFIB, NFIX, NNMT, NPTX1, NREP, NRP1, NXF3, OLFML3, OR2T12, OR2T8, PAM, PAPPA, PAPSS2, PARVG, PCDH18, PCLO, PCOLCE2, PDE5A, PDE7B, PDGFRB, PEA15, PELI2, PKD2, PLAC8, PLCB4, PLEKHG4, PLIN2, PLOD2, PMP22, POLR3G, PRAME, PRKCA, PRKD1, PRR16, PRRX2, PRSS12, PRUNE2, PSG2, PSG3, PSG4, PSG5, PSG6, PSG9, QPRT, RAB32, RAB3IL1, RBMS3, RBPMS2, RHOQ, RHOU, ROR2, RPS27L, RTL3, RTL8C, RTN1, SCARF2, SCG2, SCG5, SDC2, SERPINE1, SEZ6L2, SFRP1, SGCE, SLC2A3, SOD2, SP140, SPARC, SPP1, SRGN, STC2, STK32B, SYDE1, SYNC, SYT11, SYTL2, TBL1X, TCEA3, TCEAL3, TFPI, TIE1, TIMP2, TMPRSS15, TP53INP1, TPM2, TRIM55, TRIM58, TRNP1, TSPAN10, TXNIP, TXNRD1, VASN, VIM, WNT5A, WNT5B
Column: pone.0074923.s003.xlsx-spont_and_ind_venn_table-Unnamed_5
Caption: genes (logFC ≤ −2, p≤0.001) in common (Figure 1 A; gene lists presented in **Table S1**)  Gene lists utilized in the Venn diagram of Figure 1A . (XLSX)  Click here for additional data file

Genes (152): ABI3BP, ADAMTS1, ADCY9, AFP, ALPK2, AMPH, ANKRD30B, AOX1, APCDD1L, APOE, ARB2A, ARHGEF6, ARID5B, ARMCX3, ATP2B4, ATP8B2, BAMBI, BDNF, C14orf132, C1R, CADM1, CCDC80, CGNL1, CITED2, CLMP, CNN1, COL1A2, CPA3, CPA4, CPQ, CRIM1, CSPG4, CSRP1, CTSF, CYBRD1, DAB2, DDIT3, DOCK11, EML1, ENG, ENPP2, F2R, F2RL2, FBN2, FERMT2, FGF2, FLNC, FOLR3, FSTL1, GYG2, HECW2, HEG1, HEYL, HLA-DMA, HLX, HSPB3, IGFBP5, IL12A, IL1RAPL1, IL7R, INHBE, ITGA11, JAZF1, KAT2B, KHDRBS3, KLF9, LACTB, LEF1, LHFPL2, LIMS2, LOXL1, MAP1LC3A, MAP1LC3B, MAP3K7CL, MFGE8, MSRB3, MXRA5, NECTIN3, NEXN, NFIB, NFIX, NREP, NRP1, NXF3, OLFML3, OR2T12, OR2T8, PAPPA, PAPSS2, PCDH18, PCLO, PDE5A, PDE7B, PDGFRB, PEA15, PELI2, PKD2, PLAC8, PLCB4, PLOD2, PMP22, POLR3G, PRAME, PRKCA, PRKD1, PRR16, PRRX2, PRSS12, PRUNE2, PSG2, PSG3, PSG4, PSG5, PSG6, PSG9, QPRT, RAB32, RAB3IL1, RBMS3, RHOQ, RHOU, ROR2, RPS27L, RTL3, RTL8C, RTN1, SCARF2, SCG2, SDC2, SERPINE1, SEZ6L2, SFRP1, SGCE, SP140, SPARC, STC2, STK32B, SYDE1, SYNC, SYTL2, TCEA3, TCEAL3, TIE1, TIMP2, TMPRSS15, TP53INP1, TPM2, TRIM58, TSPAN10, TXNRD1, VASN, WNT5B
Column: pone.0074923.s003.xlsx-spont_and_ind_venn_table-Unnamed_6
Caption: genes (logFC ≤ −2, p≤0.001) in common (Figure 1 A; gene lists presented in **Table S1**)  Gene lists utilized in the Venn diagram of Figure 1A . (XLSX)  Click here for additional data file

Genes (34): AADAC, ABCC3, AKR1B1, ANPEP, C1QTNF1, CA12, CCN5, CLDN11, CPVL, CSF2, CXCL8, DIPK1A, DPYSL3, ENO2, FAM24B, FBXO32, FOXF1, G0S2, GSTM1, GSTM2, HPCAL1, KLRC2, LAMA4, LSAMP, LUM, MME, MMP1, MYPN, NPTX1, PLIN2, SOD2, TRIM55, TRNP1, TXNIP
Column: pone.0074923.s003.xlsx-spont_and_ind_venn_table-Unnamed_7
Caption: genes (logFC ≤ −2, p≤0.001) in common (Figure 1 A; gene lists presented in **Table S1**)  Gene lists utilized in the Venn diagram of Figure 1A . (XLSX)  Click here for additional data file

Genes (34): BGN, C1S, CDH2, COL12A1, COL1A1, COL5A2, COL8A1, DIO2, DTNA, EFEMP2, FILIP1L, IGFN1, IL6, KCNIP3, LOX, MAP1B, MOXD1, MXD4, MYLK, NNMT, PAM, PARVG, PCOLCE2, PLEKHG4, RBPMS2, SCG5, SLC2A3, SPP1, SRGN, SYT11, TBL1X, TFPI, VIM, WNT5A
Column: pone.0074923.s003.xlsx-spont_and_ind_venn_table-Unnamed_8
Caption: genes (logFC ≤ −2, p≤0.001) in common (Figure 1 A; gene lists presented in **Table S1**)  Gene lists utilized in the Venn diagram of Figure 1A . (XLSX)  Click here for additional data file

Paper: PMC3784416
